Paper: PMC4767592
Source: Rummagene, which extracts columns of genes from supplementary tables. Genes are given as human symbols even where the study used another organism, and not in the table's order.

Column: v1.xml-Table_1-Unnamed_0
Genes (24): ADAMTS5 ADAMTS8 ASPN ATP1A2 BMP2 C1S C3 COL8A1 CYTL1 EFEMP1 FGF14 FLNB GDF10 GPM6A IL11RA IL33 KCNJ8 LGALS3 LRRC17 MFAP4 OGN RYR2 TNC TRPV4
